Paper: PMC8475287
Gene lists read by software from the paper's tables and supplementary files (Rummagene). Names were converted to human gene symbols, whatever the organism studied; row order is not kept.

Column: iovs-62-12-25_s001.xlsx-OC1vsOC2_SF-Unnamed_3
Caption: OC2 versus ISF in IC. The results from four Welch tests are shown in **Supplementary Table S1**  Supplement 1
Genes (716): FAM114A1 GSS HSPB2 CA3 PABPC1 RUFY1 TMSB4X RPS25 PFDN6 GOT1 ANXA5 EIF3B YBX1 GALK1 UBE2N MAPK1 STIP1 SOD1 PFDN5 LHPP GBF1 CRYGS RTCB ABCE1 GNB1 GSPT2 PSMD12 EIF3A DHDH RPS13 PFN1 LIM2 MKRN2 MDH1 GLRX3 PSMD7 VAT1 CARHSP1 EIF4H RPS17 ACTG1 ANXA1 ABLIM1 MYO1B TTLL12 AASDHPPT CELF1 KPNB1 RPS7 CTNNA2 DDT AHNAK PSMD13 DMTN RPS14 KPNA6 YWHAB NDUFA13 GPX4 DDX1 CPNE3 CAST RPS6 RPS8 SYNPO BPGM CNN3 DSTN RPS3 H4C1 PSMA3 CBR1 TUBB2B COPB1 CRYBA1 PAIP1 CCT5 BASP1 VCP ARHGAP10 SPTBN1 FH GSTM3 PPL ACTR1A RPL19 DST UFL1 CLTC USP5 RANBP1 PDCD6IP RAB5C DOCK5 GLOD4 LDHB CYRIB YWHAE AHCY EPPK1 CTTN NT5DC2 TMOD2 RPL3 PEA15 PTGES3 SNCG XPO1 NRCAM STRAP PCMT1 PSMA5 KIAA1217 EIF3K PRKAG3 CAP1 SEC23IP HSBP1 TUBA4A SETD7 BANF1 RTRAF TKT ANXA4 DDB1 CAND1 KIF1B GAN TBCA PSMB7 UBE2K PDCD6 FDPS SH3BGRL3 CFL2 PSMA1 PSMD1 RPSA S100A10 ETF1 PDCD5 TFG RPL13A TUBB PLEC GPD1 ANK3 EIF3E COPS3 RPS19 USP4 MPV17 RPL24 TBCD ARPC3 PYGB ANXA8 BFSP1 SEPTIN7 TPT1 EPB41L3 MIP SRI DNPH1 PRDX1 ARVCF SPR CCT6A XPNPEP1 RPS24 RPS16 CRIP2 PRXL2B TNPO2 DARS1 ENOPH1 ASS1 CORO2B GET3 SKP1 CKB DCTN1 PARK7 PGLS ARHGAP12 PTGR2 CNPY4 TSC22D1 COTL1 NAPA FKBP1A STX7 MTPN IPO7 BCAP31 UPP1 CAPS NXN UBA6 PRDX4 RACK1 GLTP NRBP1 FAH CCT7 RSU1 ABCF1 CANX SYNCRIP MAP1A DNAJA2 NPLOC4 MAPRE1 EIF3G CTNNA1 EIF2S1 COPS7A TGM2 SPTAN1 GRIFIN HSPA8 MGST3 EIF2B1 ATP5F1B WDR1 CAB39 PCBP1 CRYGN STUB1 PSMA2 UBE2D3 CRYGB IPO11 MYH9 NUDT2 RPL7 ARHGDIA TSTD1 CDH2 STAT1 PGM5 PSMD14 EML2 HDHD2 TLN1 CRYAB S100A14 PSMC2 RPL27 P4HB REEP5 ARPC2 PSMB1 DDAH2 NME1 EIF5 PALLD ABCA3 GPI CAP2 USP9X SNX3 CLIC1 TWF1 EIF4G1 KPNA4 ZYX PDIA4 PNP KPNA3 IDI1 ANK2 SUMO2 UFC1 PSMA7 ARL3 RPL10 NCAM1 DBI NUTF2 HSDL1 PSMA4 PYGL EIF6 ALDH3A1 EIF1 MIF SH3GLB2 ATP6V1A YWHAZ PRPSAP2 HSPA5 LASP1 EIF5A UCHL1 DDAH1 PPP1R7 COPS2 RPL17 GDI2 ADSS1 ERP29 CYB5R3 AKR1A1 CLTB NACA GAPDH CAPNS1 PTGR1 RPL18 SYNE2 PSMC5 ARF4 FLNC NAP1L4 PLS3 PGD CDC37 PRKAR1A UBA1 DBNL PSMC3 RUVBL2 MGARP UCHL3 HSPA4 CDV3 SEPTIN2 G6PD CWF19L1 TAGLN2 PSMD6 GPX1 SBDS PSMC6 PRX CADM1 RTCA EIF3J PGM2 ACTR2 COPA GART NAMPT EIF3D HNRNPAB PSMB2 DDX3X PEBP1 USP15 EEF1B2 NAP1L1 RDX RPS12 GSTP1 ST13 FARSA BCKDHB LCTL ATP5PB EIF3L CCT2 EIF3H ACTN4 PURA H3-3A COPS4 ENO3 LMCD1 LAP3 PFKL ENSA SERBP1 UBE2O LSAMP HBS1L CRYBB2 CUL3 NUDT16L1 RAD23A TXNL1 PPIA CSE1L TAGLN3 PSMB6 EIF4B RPL7A EIF3C TPD52 VIM NIF3L1 BLVRB CAPN2 GJA8 ATOX1 PSMD3 KIF5C TMF1 CRYBA2 ATP5F1A GMPR2 UGP2 RPS2 ELOB PITHD1 CAPZB RRM1 PCBD1 ADH5 RABGGTA RPLP2 CALR HSP90B1 EPB41L2 ATIC GRB2 CALD1 PSMC1 RPL8 PACSIN2 HSPA1A CTNNB1 IFIT5 YWHAH AP2B1 STK39 ANXA3 GAMT PPID RPS9 YWHAG AKR1B1 RNH1 CORO1B PPIB GDI1 SMCO3 SKIC8 LGALS3 RPL35 ENO1 CA2 PYCR3 HOPX CHMP4B RPS28 GCLM EIF1B KPNA1 DPYSL2 PPA1 FASN TBCE APRT DNM1L HGS EIF2S3 GSN HSP90AA1 FKBP3 OTUB1 TUBB4A HINT1 FGF1 PAICS LEKR1 EZR TTC1 ALDOA PSME4 TPI1 CUTA CCDC6 CRYZ CAPZA1 SMYD5 GLO1 NSFL1C ALDH9A1 NDRG1 RTN4 PSMB5 PALM2AKAP2 EEF1G ARL6IP5 RPS11 SORD CRYBB3 DCUN1D1 SQSTM1 PTPA CRYAA JUP YWHAQ CFL1 CAPG CCT8 VPS35 CRYBA4 S100A11 DAP PKM IPO5 HPRT1 CUL4A MYL6 GSTA3 PRDX2 ALDH1A1 PSAT1 RPL36A MEMO1 CRYBB1 EIF4A2 GSTM1 PDAP1 PSMA6 FABP5 PSMB3 NPEPPS GANAB KRT24 MAP1B MMS19 BFSP2 TALDO1 QDPR RPL14 NEDD8 RCAN2 TARS1 NEXN SORBS1 PRDX6 S100B RILPL1 UFD1 AK1 ACAT2 USP14 PFDN1 PAFAH1B1 PGAM1 PPP1R2 FERMT2 FLNA RAB5A CLIC5 DNAJA1 RPL13 PRPS1 CAPRIN2 SCRN1 ADPRHL1 FARP1 DCTN2 RPL28 DYNC1H1 COPS5 RPS18 LYPLA1 EPB41 RPLP0 TUBB2A ME1 RPS10 DNAH6 RPL9 PDLIM4 RPS23 EEF1D TSN SPART SUGT1 FLNB SCRN3 CMBL PDLIM5 IVNS1ABP PGM1 DPY30 DYNC1I1 SKIC3 PGM3 PAFAH1B2 SNX5 CCT4 HSPB1 VBP1 PPME1 RPL12 PAK2 TJP1 HNRNPH3 HNRNPH1 RPS3A TXN MXRA7 RO60 TPM4 CKAP5 CACYBP GALM PDIA3 TIPRL HSP90AB1 PIN1 CRK ISOC1 ATG3 GCLC BIRC7 GPS1 RPS4X PCYOX1L OLA1 MAPK3 CCT3 RPL30 CD2AP CAPZA2 TUBB6 UBE2L3 ASB14 EPRS1 ERICH5 RAP1GDS1 FN3KRP EIF4A1 ARPC1A NMT1 PSMD8 VAT1L UBR4 BTF3 TDRD7 CDC42 COMMD9 PSMB4 OPTN ACTR3 NDUFS7 KLC1 FAM107B RPL18A UBE2M CSRP1 COPB2 HNRNPK PSMC4 RAB21 CNDP2 TUBB4B SERPINH1 FLOT1 FHL1 RPL15 EIF3F TSLIG1 AP2A2 ARCN1 RPS5 PREP EML4 RAD23B ADIRF TBCB ADD1 CMPK1 TNPO1 PSMD2 ANXA6 SERPINB6 NDUFA11 EEF2 ALDOC CRYM LGSN RAN RPL22 GSTM4 PPP2R1A EEF1A1 RAB2A MAP4 GJA3 PALM IAH1 RPL10A RPL6 NME2 PDIA6 HSPH1 ANXA2 RPL32 RPS15 TCP1 RPL4 PGK1 ESD HSPA2 SGTB S100A4 GSTA4 RPL5 RIDA EIF1AX CZIB TOM1 HAGH RPLP1 PHPT1 EPB41L1 VCL CLIP2 PFN2

Column: iovs-62-12-25_s001.xlsx-OC1vsOC2_ISF-Unnamed_2
Caption: OC2 versus ISF in IC. The results from four Welch tests are shown in **Supplementary Table S1**  Supplement 1
Genes (1236): KRT31 ARHGEF11 SYNCRIP ATIC VAMP3 MSRA EIF4A3 PDLIM5 CRYGS SLC6A9 RPS10 COPS5 PAFAH1B1 ESD SAR1B GLRX3 SPART CDK5 RAB8B ALDH1A1 CUL3 EIF3H IQGAP2 PSMD6 GDI2 TAGLN2 IDH1 KPNA6 G6PD PGM3 ESYT1 RAB21 PBXIP1 VAT1 COX4I1 NSF PPCS TPI1 ADAM9 VPS25 FRYL PLEC CIRBP TMED4 RPS19 HACD3 MINPP1 IDH2 HBS1L SLC25A13 ATP6V1A RPL12 SIPA1L3 PYCR3 LMCD1 CCT5 KPNA3 DNAJA1 PITHD1 EIF3C ASS1 SH3PXD2B CDK6 RDH14 COPG1 NAA15 TSC22D1 SEC24B ARL2 JAM2 LSAMP SLC3A2 CDK5RAP3 EIF2S3 MAP1B KIF5B EIF4G2 KLC1 CAV1 ACBD6 CLTC PSMD7 HSP90AB1 NEDD8 BUD31 RIC8A AFDN HSPA4 CLGN MIF ABLIM3 PRKACB IFIT5 CYRIB RPL13 STAT1 HNRNPD GNAQ NUTF2 TGM2 RPL5 DNAJA2 RTN4 PYGB RPL29 PSMA2 TCP1 ACTR10 GNA13 ANK2 FAF1 MYH1 OSBP2 DAD1 SAR1A SNX5 PSMC6 NONO CORO1B CAST ACAA1 PSMB3 SLC25A1 FOCAD IPO11 EIF4E MAP4 ASL DYNC1LI2 YBX1 PRXL2B CDIPT HSPA5 PPP2R1A NUBP2 CACYBP ZMPSTE24 RPL9 MCTS1 ATP5MF CCT6A ANXA4 RPL35A RPL34 KDSR SLC25A6 CDC42BPB EIF4A1 EPB41L3 EIF2B2 VAPB SRI FAH RPS27L SORD ADPRHL1 GPX4 ARHGAP12 IPO7 ANXA6 GNG5 EIF3A HNRNPL PPIB USP9X TESK2 PSMG2 VAPA GNB1 GANAB CDS2 MDH1 RPS23 HSPA2 RPL13A DNAJC5 RO60 LZTFL1 TDRD7 DDRGK1 VPS13C RANGAP1 CADM1 HSPD1 PGLS CYB5R3 UBE4A SCRN1 SPATA13 CRYGN MXRA7 CTNNA2 CANX NHS AHNAK ARF6 CUL5 GBF1 FKBP3 FAM107B PSMF1 RPL21 FDPS RABGGTA NUDCD3 PPL NDUFB10 PSMD5 CNPY4 PDCD4 ADIRF AIP MPC2 FHL1 LMAN2 SEC11A OSBPL10 CPT1B GIPC1 CUL1 TMSB4X UQCR10 CCT2 CHMP1B GET3 RPS13 CLIC1 NPEPPS PRXL2A VAT1L BIRC7 MYO1C CAB39 ATP5F1B SERPINH1 TMEM43 EIF3D IPO4 NDUFA11 VTA1 EEF1A1 HNRNPR EIF5A OSBP MAPK1 COASY CDH13 SNX18 CTPS1 HMBS HINT1 CUL2 RAN PAFAH1B3 CTTN APRT AARS1 PICALM H1-4 MGARP PPP1R7 RPL37A DBNL CDC42 RPL11 CAPRIN2 MAP1A DSTN CHMP2A UBE2N OLA1 COPS3 KPNB1 PRDX4 PRPSAP1 EXOC2 TBC1D17 HSDL1 COPS6 EIF3B TCP11L1 DPM1 SNX3 MBOAT1 NEGR1 ERICH5 PGRMC2 CISD2 FBXL15 COTL1 UQCRC2 DOLPP1 FH PAK2 GPRC5B CAPG PTPRU GJA3 ACLY RPL23 RHOA NAP1L1 UBE3C ACAT1 CFL2 RNH1 RIDA PLAA RPL17 ENO1 TUFM MYOM2 VMA22 PGAM1 RPS28 GNAS TLN1 BFSP2 MAP7D1 RAB5A DERA VCP ZC3H15 PCYOX1L RPL19 MYH10 MTPN RAB35 PALM UBE2D3 RACK1 DNAJC7 ALDH3A1 PELO TMX3 RPL7A RAD23A CUL4A SRP72 CAD CHMP6 ANK3 PSMD12 COPS4 TXN PDIA3 ABHD12 PAICS CRYBA1 BSG ACTN4 USP10 DGKA HABP4 PSMD2 AP3D1 WFS1 SLC22A4 AP1G1 FKBP1A MTCH1 TNPO2 FARSA FBXL8 SEPTIN2 GSS STT3A ISOC1 RPL14 ARL1 CRYBB3 ANXA2 CA3 RPL28 DNM2 CAPS DHDH AGFG1 RPS12 TMEM40 FAM114A1 DIP2B GOSR2 IAH1 IMMT GNAI2 BROX LASP1 PCMT1 GLO1 ETF1 NDUFA9 DCC AASDHPPT YWHAB MYH9 EIF3F PDIA6 PARK7 CELF1 NMD3 DRG1 RPS9 PGM1 PSMD8 PVR PYGL TGOLN2 RAB8A RPL27 RASA1 PARD3B TNS3 HPRT1 VBP1 RTN3 PLEKHA5 ERP44 ARHGAP10 ATP5F1A PRRC1 PLEKHA2 HERC4 PTPRA TMED9 TMTC3 FLOT2 RPS14 RPL31 RTRAF RARS1 FAM114A2 TKT GALM METAP2 UQCRQ NIBAN1 FLNC PEA15 NT5DC2 GFPT1 PCBD1 CHMP4B HNRNPA1L2 GJA8 HOPX CA2 FKBP2 UAP1L1 RPLP2 EMD BPGM SEC61A1 DNMBP PDCD6IP PIEZO1 PLS3 GNG10 OGA RER1 TUBA4A CRYZ ANXA8 DYNC1H1 UPF1 TOMM70 ARMC10 CRYGB COA3 CRYBA2 CAPN2 LYPLA2 OARD1 NUMA1 RAB1B PRNP ABCF1 MBL2 OXSR1 DHX9 NME2 EEF1A2 COX6C DDX31 CRYAB PLAAT3 PAFAH1B2 MATR3 ATP5MG WDFY1 EZR CLASP1 GLTP PRPS1 ERLIN2 ANXA9 RPS17 NXN ASPH FUS FASN DTNA EEF2 TOM1 NRAS MTDH CD58 RAB12 SRD5A2 DNASE1L1 EIF4H CSRP1 EIF4G1 CDC37 HARS1 SRP68 CLCC1 GLS PSMC2 RUVBL1 GAPDH BAX LYPLA1 JAM3 DSTYK PSMC1 ARVCF MACROH2A1 STX18 EIF1B SEC22B SCD EIF3G ITGA2 TM9SF3 HDHD2 RAP2A RPL23A ACTG1 VIM DPYSL2 SMAD2 SACM1L PNP SLC25A3 VAC14 ME1 CRYBB2 ETFDH HSP90B1 TMX4 GPI ZYX SNX2 RPS16 MTOR SUCLG1 ATP2A2 SNX27 NACA RPS11 RPL3 NCAM1 CAPNS1 HIP1 ANXA7 TNPO1 TMEM47 RAB9A NEXN CYFIP1 CENPV IPO5 SPTBN1 CRYBA4 PRKACA ARPC3 UBE2L3 MTCH2 LPCAT1 PURB ARL3 RAB10 CCT8 CCDC124 RILPL1 GSTM3 EPB41L2 PTPA RPL6 DYNLL1 KPNA4 SORBS1 DHX30 GNG12 SDK1 UQCRB MPST MYO1B MYBPC2 DDX19A WDR1 GSTM1 RPL35 ENO3 ATP6V1E1 SPR KTN1 GNAI3 UPP1 ATP6V1C1 EIF4G3 NDRG1 ALDH7A1 PSMD1 NDUFA13 COMT FAU CHORDC1 CYB5A SEC24C RPS8 REEP5 BZW1 PSMA4 NAE1 ACO1 RHOG TTLL12 IVNS1ABP BCAP31 ARL6IP5 RAB7A ABLIM1 ACAA2 ACTR1A TBC1D15 PSMA6 ZNHIT3 HNRNPK RPL22 DHRS7 CCT7 GSTA4 PACSIN2 GRIFIN CHMP5 CHMP1A LDHA TMED7 CD9 RPS15A TRMT112 HSPA1A FLII PDGFRA ATP6V1B2 UFD1 RPL18 SQOR EPPK1 HP1BP3 EEF1D BUD23 XPO7 HSP90AA1 RAB11FIP1 GCN1 PFN1 ST13 YWHAZ SETD3 ALDH3A2 SDK2 PNPLA6 STX2 CA14 MLF2 ALDH16A1 KBTBD11 EIF6 RPS3A ATP6V1H TXNDC9 SKIC3 FLOT1 ALDOC RPS2 HSD17B12 SSR1 YWHAH CXADR G3BP1 RAB2B PSAT1 DNPEP HSPH1 CPD PRDX1 HSPBP1 EIF2S1 CORO1C DRG2 TUBB2A CORO2B NPLOC4 YKT6 RPS26 ANXA1 PRDX2 PSMC3 GPD1L RPS4X USE1 AP2S1 EML2 ATP5PD ECPAS RPS25 HSPA8 NANS DCTN1 SND1 AP3B1 DST EIF3M UFL1 CNN3 MTHFD1 USP14 ALDOA PON2 RAB18 SLC24A2 SH3GLB2 GALK1 CAP2 AGPAT1 NUDT16L1 UFC1 EPHA2 PSMB5 FUNDC2 WLS XPOT TRAPPC6B FABP5 TBCD CTNNA1 NDUFS7 PSMD3 KIF1B ACTR3 HADHB CKAP4 COL4A6 PSMD13 EPRS1 PSMG1 SRPRB PPP2R5D ARF1 RPL15 QDPR AAK1 RPN1 CSE1L H1-0 MAPK3 EML4 GLUD1 SERBP1 TFG S100A10 PRKAR1A AKR1B1 SLC16A1 PLEKHF1 HSBP1 PSMD14 BCL2L13 NRCAM SBDS LCMT1 PGRMC1 LDHB FAHD1 CKB PSMB2 CHID1 PRAF2 CRBN PC AHSA1 ADH5 STXBP1 NRBP1 MYO5B PRDX6 RPS15 ACSL3 PABPC1 PTPN23 MT-CO2 PPID RUFY3 EIF3L TUBB6 KIAA1217 RDH16 TUBB TMX1 PSMB6 EDF1 MAPRE1 TMED10 CRIP2 CRYAA ATP6V1D FLNA EPB41 EIF5B ROCK2 UBE2M FIS1 NAXD HSPB1 RPL4 PSMC4 DOCK5 CADM2 ADSL YWHAE SSR4 NCKAP1 NAXE USO1 TECR DNAJB6 LRRC20 MGST3 MAP2K2 ERP29 RPSA SRPRA RBM3 CSNK2A1 DSG1 SFPQ RAB14 RPL10 TUBB4A ATP1B3 PANK4 CDH2 EFR3A UBXN6 PSMA1 ARIH1 EIF4B VCPIP1 SH3GLB1 CBR1 RAB5C RUFY1 IGSF9 VPS4A ABCE1 BAG6 CADM3 PREP TM7SF2 CMPK1 AKR1A1 SCFD2 RPS3 VCL PDAP1 YWHAG CHMP2B ACTR2 BASP1 GDI1 MDH2 EPB41L1 GPD1 NAPA MACF1 RPS7 ELMO1 SURF4 CNDP2 HDLBP APPL1 SIRT2 H4C1 HRAS UACA RTCB PSME4 NAP1L4 PSME2 STON1 UBE2V1 SNTB1 PSMB4 AHCY PTBP1 PTRH2 RPL10A PCBP1 PCM1 EIF1 HNRNPM DSP TSG101 IST1 ALDH9A1 CDC42BPA AP2A1 COPS7A ILK EHD1 FBN1 HIP1R CTNNB1 DDX1 PRX FARP1 RAB1A TSLIG3A CAPN1 ANXA5 ATP5PB EEF1G AP1B1 RDH11 NMT1 COPA GCLM UBE2K DDX6 AP2A2 CFL1 STK39 JUP PKN1 DMTN NARS1 WASHC4 RPS18 MKRN2 COXFA4 RAPH1 DDX3X SCP2 GSN PALM2AKAP2 LCTL PHB2 ADSS1 CPNE1 CPT2 CAPZB DPYSL3 S100A14 RPL32 CCT4 OTUB1 RPL38 ARHGDIA PEBP1 PGD PKP4 FLNB MEAK7 STX12 SMCO3 FARSB RPN2 EIF2S2 SCFD1 RAB2A GART LRRC47 NTPCR RPL8 P4HA1 THOP1 RRM1 ATXN2 SLC16A3 RPLP0 EIF5 SLC7A5 ARPC1A MIA3 MT-ATP8 RPL18A EIF2A KRAS COPS2 LMAN1 CRYM FN3KRP TRIM3 TBCE VDAC2 UBR4 SNCG EIF3E DNM3 DDAH1 PAK4 DDB1 RPS20 LAP3 PDIA4 DARS1 VARS1 CPNE3 KIF5C PDLIM4 CISD1 GOT1 GCLC UBE2O UBE2V2 GPX1 DDOST GLOD4 HACL2 GPS1 LRRC40 IPO8 PSMC5 HADHA ATXN10 PIGT HUWE1 CYP7B1 PSMB7 SFXN1 CRYBB1 CARHSP1 DNM1L PIN4 STAT3 MEMO1 FMNL2 MIP PDCD5 DERL1 GFUS VPS35 GOT2 XPO1 ARPC4 KRT24 TMED2 COL4A1 TUBA1A BFSP1 CMTM7 ABCC4 HNRNPU MT-ND4 PURA LRP1 SCCPDH TBCB TOLLIP CDV3 UCHL1 NME1 SEC14L2 XPNPEP1 CLIC5 PSMA5 TLN2 UBA6 ANXA3 SLC25A11 DIP2A RSU1 CYC1 PALLD AP2B1 PRPSAP2 RAB5B RAP1GDS1 MAP2K1 ARMCX3 ATOX1 ARCN1 CLASP2 BTF3 CTNND1 GMPPB CAND1 LARP4 NAPG STX7 CD2AP AKR7L ATP5PO PIN1 TIPRL ACTR1B ARF4 SDHA MYH14 PIP4K2C EIF2B3 RPL7 USP5 DNAJC13 GSTP1 COPB2 PFDN5 APMAP EHD4 MLEC GGA1 VDAC1 SEPTIN7 ATP1A1 TSN S100A4 EIF4A2 RALA PHB1 ZBTB26 HNRNPA2B1 OTUD7B SPTAN1 HNRNPH3 MECP2 HMOX2 HSPA6 CD47 PLOD2 TMEM245 MRAS TPT1 DAAM1 LGSN SLC25A4 HSPG2 CAPZA1 G3BP2 LGALS3 P4HA2 PGM5 SYPL1 RTCA STIP1 AP2M1 PSMD11 PSMA7 VDAC3 RCAN2 KIF3A PACSIN3 RPS5 SEPTIN8 PRDX5 CNTF DNAJB1 PKM TUBB4B NAMPT SCAMP1 PLXNA1 DYNLRB1 S100A16 PFKL EIF1AX PPME1 FERMT2 TJP1 UGP2 PLXNB2 CALD1 LIM2 SRP54 TXNL1 CALR SLC2A3 GNL1 ITGA6 IDI1 ACAT2 ACACA SUGT1 CCDC6 ALDH3B1 EPHX1 UBA1 RPS24 CCT3 SEC23IP ITGB1 ATP5F1C GSPT2 AGPAT3 SNAP23 RPS6 OGDH PITPNA VPS4B SLC1A4 MSMO1 INF2 MINK1 PGM2 TBCA CHN1 COPB1 CKAP5 JAG1 PSMA3 SLC2A1 MMS19 RPL30 PSMB1 PCYOX1 RHEB UCHL3 ARPC2 YWHAQ CD151 PPIA PGK1 CAP1 RPL24

Column: iovs-62-12-25_s001.xlsx-OC2vsIC_SF-Unnamed_2
Caption: OC2 versus ISF in IC. The results from four Welch tests are shown in **Supplementary Table S1**  Supplement 1
Genes (492): QDPR PRPS1 RPS12 GLTP RAN TOM1 PSMB2 NAP1L4 GDI1 S100A10 EIF2S1 PSMB5 TGM2 PHPT1 PSMB4 FLNC TAGLN2 EEF1A1 PFN2 ISOC1 SPRYD4 ANXA2 XPNPEP1 DMTN LAP3 GPX4 PAK2 DNAH6 ARL3 UBE2O PPME1 BPGM PSMD13 PSMC2 KIF5C PTGR2 PRX PEBP1 RPLP1 HSPA5 CARHSP1 FN3KRP CA3 GSTM4 PSMB1 PSMD12 EEF2 BFSP1 PSAT1 ARPC3 CAPRIN2 RSU1 CAPZA1 PGAM1 PSMB7 GALK1 TBCA HDHD2 EPB41 PGM5 TCP1 VAT1 TUBB4A IPO5 PDCD5 EPB41L1 HNRNPK NME1 GLO1 RTRAF GCLC CAP1 NT5DC2 CCT3 ATOX1 PSMD2 CUL3 DBNL EEF1D PRDX6 AASDHPPT YKT6 CBR1 FLNA BLVRB CAP2 EPB41L2 FGF1 CDC37 ATP5PB NAMPT XPO1 TXN EPPK1 CRYBA2 UBA1 STRAP CCT5 PSMC6 HSPA1A PCBD1 KPNA3 ESD SCRN1 TNPO2 YWHAH ARPC2 DDX1 TKT NIF3L1 MACF1 TUBB2B HSPA4 FAM114A1 USP14 RCAN2 ADIRF GRB2 EIF3H NUDT16L1 PSME4 UFD1 ENO1 ALDOC MGARP DBI CZIB GSPT2 NMT1 PFDN5 ANXA1 UPP1 FDPS AHCY ANXA4 EEF1G STUB1 GJA3 GNB1 GSS ALDH9A1 SCRN3 EIF3K RPSA MPV17 TALDO1 EIF2S3 TPT1 CCT2 NXN SERPINB6 ALDH1A1 GSN COTL1 UBE2N ARPC1A ALDOA SKIC8 PSMA7 PNP PSMA4 YWHAZ RIDA CADM1 SPTBN1 CPNE3 PPP2R1A GART ARHGDIA GLRX3 EEF1B2 PSMC5 PLEC GAPDH GPI HSBP1 PRKAG3 ANXA3 AHNAK MKRN2 ABCA3 TUBB DNPH1 ANXA5 GRIFIN PSMA1 TXNL1 PSMD3 ADSS1 MIF CLTC KPNA6 TARS1 RPL3 DDT UBE2L3 CTNNB1 EZR PAFAH1B1 RACK1 FLNB GALM COPS4 ME1 PRKAR1A PSMD1 RANBP1 UCHL3 LSAMP TLN1 ACTG1 CRYGB PSMA3 PFDN1 FABP5 PGM3 PSMC1 HINT1 YWHAG CNDP2 CRYBB3 NOL3 PGD MEMO1 COPS7A PDCD6IP TBCB RTCA ETF1 EIF1AX ATP5F1A DMPK PFKL CRYBA1 RPL35A DDAH1 OTUB1 PALM NDUFA13 GSTA4 S100A11 HSP90AA1 PITHD1 PCBP1 ANXA6 CCT6A PTPA KPNB1 PYGL PCMT1 ARVCF ANXA8 SOD1 TUBB4B ADH5 LASP1 SMYD5 SPR RPL15 G6PD GTF2F1 MAPRE1 TBCD HSPB1 CLTB CA2 PLS3 CHMP4B RAD23A CALR TTC1 UCHL1 VCL LCTL DCUN1D1 UBE2D3 NEXN COPB1 CRYBB2 CACYBP PSMC3 PIN1 CFL2 SNCG TDRD7 CDV3 UFC1 GOT1 PDLIM4 CCT8 NSFL1C NAPA COPS3 PARK7 CLIC1 ACTR3 PFDN6 BIRC7 GAS7 COPS5 MDH1 FLOT1 NPEPPS NCAM1 PRDX1 DSTN CMBL CSRP1 NUTF2 RNH1 CAPZB MYH9 SIAH1 FKBP1A NDUFA11 LMCD1 CRYM UGP2 STK39 PPID PGK1 AP2S1 JUP ABLIM1 HSPA8 ATP5F1B HNRNPF SMCO3 EIF3D NMD3 DDAH2 DNAJA1 WDR1 PSMB6 VIM BFSP2 ATP6V1A GDI2 CFL1 USP5 PPL S100A4 RPS2 COMMD9 RILPL1 VAT1L FHL1 MIP PALM2AKAP2 S100B PKM PCBP2 PGLS PPP1R7 RDX PCLO CAND1 TFG YWHAE PREP WBP2 SYNCRIP DPYSL2 GPD1 HSP90AB1 PSMA2 LGSN TSLIG1 CCT7 TPM4 CRYAB SQSTM1 PEA15 CCDC6 STIP1 AP2A2 HAGH FAH UBR4 CUL4A ACTN4 NPLOC4 IPO7 GJA8 DCTN1 PYGB COPS6 RAP1GDS1 RHEB VBP1 OLA1 PPIA TMSB4X DNAJA2 PYCR3 FKBP3 PSMB3 PSMD6 CRYGS TPI1 LDHB CSE1L CCNG1 PSMD7 ACTR2 MAPK1 CCT4 GLOD4 HSPH1 KIF1B IPO11 MAP4 PRDX2 CRYGN NRCAM CAPS EIF4H MGST3 PAIP1 CRYZ DARS1 NDRG1 HERC4 LIM2 EML2 NAP1L1 SPTAN1 EIF5 REXO2 ACTR1A ATIC GSTM3 EIF3E GCLM PSMC4 H4C1 BASP1 LGALS3 PSMA5 PGM2 EIF3A CAPG KPNA4 CMPK1 RPS10 DDB1 CTNNA1 CDC42 CAST EIF3L CLIC5 CRIP2 NME2 FAM107B SRI ANK3 PSMD8 VCP ANK2 LHPP TJP1 HSDL1 PSMD14 YWHAB ST13 CRYBA4 AKR1A1 YWHAQ SORBS1 GSTM1 TIPRL MAPK3 CRYAA RTCB EIF4A2 CRYBB1 AKR1B1 LYPLA1 GSTP1 PRELID1 PFN1 OPTN CTNNA2 MTPN DYNC1H1 CTTN CYRIB PSMA6 CORO1B RABGGTA DCTN2 CDH2

Column: iovs-62-12-25_s001.xlsx-OC2vsIC_ISF-Unnamed_2
Caption: OC2 versus ISF in IC. The results from four Welch tests are shown in **Supplementary Table S1**  Supplement 1
Genes (929): HNRNPA2B1 EIF1AX DNAJA1 UFD1 FLNB XPOT CTNND1 DSP CAPZA1 ADPRHL1 CCT3 DSTN SORD RPS3 AP2S1 YWHAE PFDN5 NDUFA13 RASA1 DSG1 SQSTM1 VDAC2 MYH9 DDOST LRRC20 SAR1B ANXA2 CAND2 RPL13 PRXL2B SLC25A13 ATOX1 TALDO1 CDIPT TLN2 PLXNB2 RAP1GDS1 TGM2 ANXA1 NDUFA11 PHB2 TCP11L1 RNH1 ANXA3 RAB12 ARVCF CDK5 RPS2 FKBP1A GNA13 UBE2V2 ARL2 AP2A1 KPNA3 SAR1A EML2 KRAS ITGA2 STXBP1 OARD1 GART HABP4 SNAP23 CRIP2 PCMT1 ZBTB26 DOLPP1 OSBP RPS8 KPNA4 CLTC HSP90AA1 CFL1 VPS4A MIP VDAC1 AP2B1 HINT1 IGSF9 NRBP1 CRYM IPO4 UBE2V1 PAFAH1B1 CRYBA4 PAICS HSPB1 SLC25A11 APRT STT3A ATP6V1A PLAA MTPN COPB1 RPS26 PTPRU ENO1 WARS1 ACAA2 DNAJC7 STX7 CPT2 CCDC124 DHDH QDPR LARP4 DRG1 GSN PGM1 CLIC1 ASPH CYB5A CDC42 EIF4A2 TIPRL AGFG1 GLUD1 UQCRC2 PELO PSMA5 PCYOX1 RAB18 RPL14 ERICH5 GSTA4 HSPA8 TUBB4B BZW1 ACTG1 DDX1 ACO1 NRAS ACTR3 UBR4 CXADR STX12 GDI1 ENO3 SYNCRIP SEPTIN7 CAPN2 PCBP1 FH RAB5A RPS13 CRYGS PSMB4 LDHB NMD3 MDH2 RPLP0 BASP1 RPS16 NAP1L4 PEBP1 COTL1 ACAT2 CTNNB1 HSPH1 MAP1A ATP5F1B SLC24A2 UBE2N EIF3B AP1B1 FDPS PSMD14 TXNL1 XPO7 GNG5 ALDH9A1 TSG101 HADHA CLASP2 RDX YWHAB ARL6IP5 LPCAT1 CRYGB MATR3 HNRNPH3 ARF4 TKT ME1 RPS19 GPD1 UBE2O EIF3E IMPA1 NPEPPS XPNPEP1 RAB35 PRDX4 ARPC1A HPRT1 PLEKHF1 SDK1 SERPINH1 MACF1 SQOR KBTBD11 RAB11FIP1 ALDH1A1 CD151 PSMB3 IPO7 TDRD7 VAT1 EEF1G PURA NME2 RPS20 HIP1 SLC3A2 CHMP6 CCT5 EIF4G2 PSMA3 PRPSAP2 LASP1 CCT8 LGSN PAFAH1B3 GDI2 NEXN CPNE3 BROX IQGAP2 TMED2 PIEZO1 TAGLN2 PSMD13 PSMD8 TMX3 MAPK1 DST JAG1 BUD31 RPL23 TBCE PSMA7 OLA1 MTOR ACTR2 RPL28 PTPA SBDS RPL23A GNAI3 TUFM YBX1 EIF3C VPS25 PTRH2 CA14 TMED10 HSP90AB1 UBA1 UBA6 RPS9 PGLS CADM3 RPL6 HMOX2 PPP2R1A ARF1 CTTN GFPT1 TXN PRX CYC1 ANXA8 PSMD1 DNM1L PPP1R7 PRDX2 GOT2 TMEM47 MMS19 BIRC7 PANK4 MAP2K1 CD9 GNG10 ETFDH CD47 VCPIP1 PSMB7 MLEC HSPD1 RAB10 RHEB PSMC5 ETF1 PSMB6 YWHAQ RPS3A IST1 UBXN6 CCT6A ARPC4 COX4I1 GPX1 RPN1 UCHL3 VPS35 RPS15A MAP1B CAPZA2 EIF3D ALDH3A2 PPIA PSMC6 DNAJB6 XPO1 SUGT1 ASL RTRAF SH3GLB1 FIS1 NDUFS7 STK39 NUTF2 STIP1 EIF4H DCTN1 CHMP2A GPI CUL3 RPS11 RDH14 RPL27 UGP2 HSDL1 WDFY1 RPS14 RAB5B DBNL DYNC1H1 RAB8B STAT1 GJA8 ANXA4 PIN1 RALA PACSIN3 CALD1 TUBB4A OTUB1 GAPDH MINK1 PGM5 CTNNA2 CRYAB FABP5 EDF1 NSUN2 COPS5 CAB39 STX18 GIPC1 RHOA CCT7 ARHGDIA RPN2 KTN1 DIP2A PDLIM4 PITHD1 GCLC USO1 DNAJB1 PSMC4 PABPC1 GNAI2 HDHD2 CAPG RAB9A MT-ATP8 TMED9 TBCA EPB41 BFSP2 SYPL1 GPRC5B LRRC40 PDCD6IP PCBD1 PSMD11 PDIA6 CANX GNB1 NCKAP1 GMPPA GSTM1 PSMD5 EIF3A SDK2 UQCR10 SRD5A2 EIF2S2 CENPV EPHA2 FN3KRP DNM3 RAB2B ABCE1 ALDOA ATP5PD RPL18 HSPA1A MAT2B LSAMP YWHAH SKIC3 ABLIM1 PRKACB COPS4 PRPSAP1 OTUD7B PSMD6 AHCY EHD1 RSU1 TBCB SNX2 PYGL PRDX1 GSPT2 JUP PSMC2 MECP2 GALK1 ESD ADH5 CUL2 GSTP1 H1-0 PLS3 WDR1 VMA22 GBF1 MYH10 CDS2 CNTF CPD CIRBP DCTN2 KRT81 CORO1B ARPC3 VIM YKT6 CRYGN ARG1 APMAP CRYBA1 EIF3M PYCR3 PGK1 ADSS1 ARHGAP12 FAM107B DDB1 TBC1D17 EXOC2 LIM2 HERC4 SRI PPCS VCP DYNC1LI2 HNRNPK RABGGTA FLOT1 RAB8A PIN4 UBE2D3 RAB2A PSMC1 PSMC3 PRDX6 DARS1 DDX19A BCAP31 UFC1 RCAN2 MAP2K2 KIAA1217 RPS25 LCMT1 PDCD5 DTNA HSPA4 CRYBB2 COPS3 GSTM3 ECPAS SLC7A5 PHB1 PFKL RAB5C SCFD2 PLXNA1 PSMD3 TBCD ERLIN2 S100A10 PGD RIDA GJA3 TUBA4A PRNP GPS1 CYB5R3 CISD1 EPB41L2 AGPAT3 VTA1 CSRP1 FARP1 PDIA3 TTLL12 COPG1 CKAP5 GET3 AKAP13 SPTBN1 SRP54 SCD BTF3 CAPRIN2 MXRA7 SNCG ATP5F1C ITGA6 ATP5PO TRAPPC6B SLC2A1 UPP1 VAT1L SEC14L2 HSD17B12 SNTB1 FARSB AP1G1 TUBB DGKA HBS1L HSPA6 CACYBP GLS EIF5 CRYBA2 ARPC2 MRPL27 COPA GLTP DHRS7 PRKAR1A ELMO1 CADM2 GALM CAPZB ATP5F1A TARS1 RPS10 ATP5MG KIF5B AGPAT1 S100A16 RPS24 NME1 EPB41L1 OXSR1 SMCO3 UBE2M JAM3 TMEM43 EZR EIF4G1 TLN1 KRT86 LYZ OGA DPYSL2 STX2 SRP68 CAST CA2 EIF2S3 MT-CO2 NCAM1 MAPK3 SRPRB RPL7 PPID IAH1 CCT4 SH3GLB2 SPR HARS1 PLAAT3 RPL30 RTCB CARHSP1 HTRA1 NAP1L1 CFL2 GMPPB NSF RTCA PSMB5 RPL10A TUBB6 IFIT5 H4C1 PSMD2 CSNK2A1 SPTAN1 CPT1B MIF REEP5 EIF4A3 PDLIM5 USP14 PDAP1 ATIC ALDH3B1 GFUS TNPO2 ACTR10 PGRMC2 PRAF2 RUFY3 FAM114A2 TMX1 IPO11 PTPN23 RPS7 CNDP2 CCT2 DAAM1 UBE2K SCRN1 NXN FHL1 NAPG RAB1A LAP3 EIF5B VAPB NAMPT DNM2 RTN4 PRXL2A CRBN ATP5PB FLOT2 EIF3H RUFY1 CHN1 PRPS1 CAP2 SNX5 PALM KIF1B ATP6V1E1 HNRNPU NMT1 PTPRA ACAT1 SEC22B CRYZ ATP6V1B2 ST13 CCDC6 ATP6V1C1 PSMB1 CHMP4B TFG GSS ATP6V1H SLC25A3 SPART NRCAM GNAS PARK7 RPS5 PSMA6 USP9X PSMG2 TOM1 SORBS1 EIF1 JAM2 NDRG1 ANK3 GRIFIN TSLIG3A ABCF1 RDH11 CBR1 VAMP3 MEMO1 CRYAA PPL CUL5 CAPNS1 NARS1 TMED7 PAK2 KIF5C GLO1 PITPNA CD2AP FOCAD PALM2AKAP2 AHNAK ANK2 IPO5 GCN1 RPL4 COPS2 S100A14 PON2 ATP6V1D RAB14 GPX4 PLEC AASDHPPT PCYOX1L NAXE ARF6 CAP1 PSMD7 PGAM1 PSMA2 SFPQ TPI1 SRP72 AP2A2 SLC25A1 CA3 ANXA6 RPL11 WBP2 RAB21 BCL2L13 ACTN4 PRDX5 PFN1 BPGM DDX3X MYO1C KLC1 RPL15 EIF2S1 MYO1B LGALS3 TJP1 S100A4 TOMM70 CRYBB1 EIF4E PVR KPNA6 AKR1B1 NEGR1 PSMA4 HP1BP3 NUMA1 MAP4 AP2M1 RAN G3BP1 FAM171B PARD3B PKM DNMBP NTPCR GNL1 UQCRQ NUBP2 RPS12 MSRA HNRNPL NUDCD3 HRAS EPPK1 NDUFA9 KPNB1 ADIRF GCLM TNPO1 UBE2L3 NAPA FAM114A1 FAH RPS18 UPF1 BSG HSBP1 EEF2 AKR7L FLNA CYFIP1 NACA CMTM7 RAB7A RPL3 UQCRB THOC2 PRKACA ALDOC CORO2B DNPEP ANXA9 RPS6 FKBP3 VAPA APPL1 SCFD1 FAHD1 COASY NPLOC4 RILPL1 ANXA5 CYRIB CADM1 EIF3L CHORDC1 BFSP1 EEF1A1 DNAJC5 TCP1 TM7SF2 DDAH1 RPL12 PNP CTNNA1 EEF1A2 PSME4 GLRX3 PYGB COXFA4 ATP5MF PEA15 MAPRE1 GNAQ NUDT16L1 OSBP2 YWHAG TMEM245 PPME1 AHSA1 NAA15 LMCD1 EIF6 LYPLA2 CAND1 HNRNPD ADSL ABHD12 FARSA G3BP2 RPS4X FLII FLNC ISOC1 PSMA1 SCAMP1 TESK2 ARL3 PSMB2 USP5 PSMD12 NAXD COX6C ACTR1A GOT1 SNX27 EML4 DOCK5 UCHL1 ITGB1 YWHAZ RPL13A CUL4A CDH2 FBXL8 TUBB2A ADAM9 VBP1 ACBD6 GPD1L MGST3 PGM3 GLOD4 CSE1L G6PD CHMP3 GMPR2 LCTL PSMF1 SIRT2 CAPS CLIC5 RACK1 MTCH1 RPL38 VDAC3 DCTN5 SERBP1 STOML2 COA3 TPT1 RAB1B MKRN2 AKR1A1 RHOG CD58 CRYBB3 TMEM40 CAV1 HNRNPR VCL MGARP PREP
